Paper: PMC3909937 (part 3 of 3)
Source: Rummagene, which extracts columns of genes from supplementary tables. Genes are given as human symbols even where the study used another organism, and not in the table's order.

Column: 1471-2164-15-74-S1.xlsx-335_target_genes-gene
Genes (315): PDCD2L, ADAMTS19, TAB3, S100A6, SLC6A16, SVIL, ARMC8, KLF4, MYC, MACROH2A1, HPCAL4, GLS2, ENSA, ADCY3, ITM2C, PTGR1, STYK1, PIK3AP1, MICAL2, ATP7A, PLEC, SMPDL3B, CTDSPL, MEX3A, TXNRD1, HSPA1A, BST2, KLHDC2, AFAP1, ARHGAP42, S100A10, TRAPPC6B, SLC2A3, FAM216A, THSD4, CCDC9B, SMPD1, EMP1, MYOF, SLC16A5, NME1, SPRY2, CD9, WFDC9, ECE2, DUSP5, MATR3, KATNB1, NET1, POLD4, DHX33, TOB1, MARCKS, BCL11A, SKP2, DUSP3, GPRC5A, MEGF9, SEMA3F, CCNB1IP1, BCL2L13, SAT1, MDN1, OSBPL1A, KRT80, GULP1, ELF3, FGF9, SNRK, GJA3, TPM4, MEIS2, TDRD7, ABCC3, TMEM92, NEDD9, PLLP, LRRC75A, PRR15, PSD3, QSOX2, DENND1B, TNFRSF19, NPTX2, CXXC5, CTNND1, TFF2, CAPN8, BCL2L15, SLC35D2, B4GALT1, AXIN2, IMP3, GEMIN5, RPIA, NAT1, KLHL29, EHD1, ASCL2, SCNN1A, TAPBPL, PWWP2A, PLCE1, NT5E, CTNNB1, RORA, RCL1, ACTR3B, DEPDC7, LDLR, SPINT1, MUC13, ECH1, TINAGL1, B3GNT3, AHNAK, KIF9, ITFG1, PDE9A, MCAM, RFC3, NTN4, SLC44A1, ARF6, IQGAP2, DKC1, PLD1, AHNAK2, ABHD6, CD59, LPP, AP1S2, TFB2M, IRF1, UBE3D, GBP3, BDNF, LDLRAD3, CD83, CCNO, PTDSS1, WDR20, KCNJ5, ABCB1, TMEM87B, TRERF1, ADSL, SH3KBP1, SLC16A10, ID1, CFLAR, RNF43, NCR3LG1, NIBAN2, DPYSL3, EFNB2, MGLL, SDC4, ALDH3A2, GAD1, RAP2B, SBSPON, TSPAN1, RBM47, MBNL1, OSTM1, SLAIN2, RBPMS, SLC5A6, CAMK2D, DHRS3, ABR, ENPP4, DDX20, HAS2, SPTLC3, CAPN2, VSNL1, MYEOV, TJP2, TPM1, MAOB, HSD11B2, RAB3B, DCAF4, SMIM14, ZNF148, CHD9, TMEM80, ZNRF3, NCEH1, TMEM139, NAV3, PPP2R2C, HFE, SFXN4, FKBP7, DMXL2, ISM1, PLAAT4, KRT15, LAMTOR3, CDK19, BCS1L, IFIT3, POLR3G, CYSRT1, LRP10, AIF1L, SLC7A2, CSTF3, CDKN2B, CEMIP, NLE1, NOP2, SLC41A2, RSL1D1, DAAM1, TAX1BP3, FNIP2, TMEM97, ITGA3, APCDD1, EDAR, NDEL1, KCNJ8, CEACAM1, FZD5, PARP9, RBMS2, FXN, RDX, NIFK, THBS1, LPGAT1, KLHDC7A, SNU13, TXLNG, GNE, TBC1D9, LEPROT, COQ8A, IFI35, LYST, SCLY, UBE2H, TEX10, TFAP2C, KRT7, NACC2, GALNT6, ADGRG6, YIPF5, PPARG, YWHAZ, KIAA1671, BCL2L11, SGMS1, USP32, LMO7, CD44, SUSD4, FGF18, SBF1, SQOR, SORD, ARHGAP29, WDR74, ASPH, CDC25A, BAD, KIAA0232, ZYG11B, ZNF846, PLD6, OTUD1, HGSNAT, TIMP4, RAB2A, NREP, BCL10, BEGAIN, TRIM38, AKR1C3, C19orf33, NAV2, CR2, KRAS, SLC9B2, SLC4A8, RABEPK, TMEM177, APOL6, CLIC5, RNF44, FHL2, SPATS2L, ITPRIPL2, MCOLN2, FNDC3B, GSN, SPTBN1, ITGB6, PXK, RNF19A, PAICS, IL13RA1, MALL, STAM2, GALNT7, RUFY2, MLPH, KHNYN, TCF7L2, TNS3
